Paper: PMC10162434 (part 2 of 4)
Gene lists read by software from the paper's tables and supplementary files (Rummagene). Names were converted to human gene symbols, whatever the organism studied; row order is not kept.

Column: table_s3_ddad007.xlsx-CECs-Upstream_Regulator
Caption: to hand with suppression of cell proliferation orchestrated by transforming growth factor β1 (25) (**Supplementary Material, Table S3**)  Click here for additional data file
Genes (503): MFAP4, SMAD4, DSG4, NFKBIA, PTPN3, TAPBP, SDC4, PARP9, GFI1, TAF10, TP73, SQSTM1, TNF, IL4, ASCC1, PFN1, RUNX1, ITK, JUNB, TGFB1, CREBBP, JUN, APP, GLI3, SRF, LPA, PDPK1, HNRNPR, CHUK, MDC1, TIFA, NFAT5, MRTFA, IRF8, MET, CCL7, SAFB, FAM3B, AP2M1, MBP, STRAP, CCN1, DYNLRB1, TLR2, CD40LG, ZFYVE16, FLT1, TAP1, BTNL2, HDGF, SIRT1, FGF2, PSMB10, PTH, PLCG2, ZC3H14, LOXL2, IKBKG, MAPK1, SMURF2, CST7, YY1, ENTPD2, DNMT1, DLC1, ARK2C, DNMT3A, MAPKAPK5, THRB, MRTFB, VLDLR, CALCA, HRG, TAB1, IBTK, CBLB, LAYN, NBN, NLRC5, NOD2, IFI30, NPC2, NAB2, ZFAT, GSK3A, MLANA, LGALS1, IL7, USP2, MYCN, S100A6, TARDBP, BRD2, CDK9, TLR4, TAF1, PSMB9, PIK3C3, ARG1, SMAD6, ACTN4, ERBIN, IL1A, MAP1LC3B, IL33, TBP, KCNIP3, CRTAP, SH3GLB1, AMBRA1, EHD2, N4BP1, WT1, KLF6, MAPK9, BHLHA15, MAPT, DYSF, SOD1, EGR1, INSR, CYBA, TIGAR, ESR2, TCHP, HELZ2, CTNNB1, TAF9, ESRRA, PHLPP2, VEGFA, XIAP, NR2C1, RFX5, HNRNPD, TUG1, MKNK1, PRKN, BHLHE40, IL1B, RLIM, TMEM106B, CDK5R1, HOXD3, FOXO1, RPL13A, CELA1, MLH1, RCOR1, PIK3CG, TLR7, REST, NET1, AIM2, HRAS, ULBP1, PSMB8, GDNF, AIRE, DKC1, CSNK1E, GLI1, TMSB4X, SNCA, NTRK2, STK11, PTEN, ZBTB16, MED12, GPER1, SP3, ZNF426, NKX2-1, CDK7, ITGB1, SETD2, POU2F1, NEDD9, CCN5, ZEB1, CYP1A1, UPF2, PLA2G2E, TAF12, ITGA3, CAT, RICTOR, NR0B2, EDN1, FOXO3, HGF, SYK, LDB1, PDCD10, PIK3CA, TAL1, CBLC, TP53, PPBP, NGF, RRP1B, GDF15, LRRK2, FN1, CDKN2B, SMC3, C1QBP, TLR1, BMP10, ZXDC, CIITA, ELK1, ULK2, SKI, CEBPA, BGLAP, CLTC, CDK19, SPDEF, ADAM10, NRG1, IFNB1, MYD88, MAP2K3, SERPINH1, ERBB2, STAT3, RFX4, KRAS, CSF1, REL, ITGB6, TLR9, SP110, SPMAP1, GPR39, ADAM12, EPAS1, SH3KBP1, EBI3, RASSF1, CLEC11A, FOXD1, THRA, KISS1R, RB1CC1, MLXIPL, ACVRL1, BRCA2, SYVN1, PML, IAPP, TWNK, PYGO1, TFE3, RTKN, AGT, TNFSF10, SP1, PKD1, HIF1A, IGF1R, WNT3A, DAXX, TGFB3, SFTPA1, EPHB1, CD209, MAP3K14, PDE3B, IL2RG, MIB2, SOX5, HOXA3, ULK1, GBP2, STK16, VHL, SENP3, CCL1, LY6E, PTGS2, TRHR, RPS19, LMO2, FOXO4, TCF4, DAB2IP, JAK2, SART1, CSF2, DLX1, MAP3K7, FOXK2, ENTPD1, RFXAP, ERBB3, RNF11, SRSF1, EFEMP1, ZNF451, IL22RA2, EPO, PIAS4, SMARCA4, SHC1, SOX14, STC1, IFNG, LRP8, EP300, CD40, KLF11, TICAM1, TRIM28, USF1, FOXG1, SYT11, HDAC1, SMPD1, AFP, ZBED2, SNW1, PROC, IL27, SP2, GIPC1, SCUBE3, TSC22D1, PPP2R5C, TFCP2, ACVR1B, RAF1, IL1RN, NEUROG1, NKX1-2, HDAC4, ATM, ESR1, HNF4A, CD28, RET, IK, ING2, YAP1, IL15, CSNK2A1, CREB1, CCN3, TGFBR3, CYP4V2, DEPDC1, CTSG, AURKA, RFX1, ARNT, RFX2, TIMP3, GDF10, IL6, IGF1, LRPPRC, DICER1, ERAP1, INHA, GDF2, BCL11A, EOMES, HDAC3, ATXN2, PRCC, BLVRA, FOXC1, FAS, NRAS, SNAI1, ACKR1, AP1M1, WNT1, NFATC2, DCN, ITGA4, TRIM33, HMOX1, IRAK4, GSK3B, C5, IRX5, FBXO8, SHARPIN, APOE, RFX3, SSBP1, SLC5A8, RAC2, NR4A1, IFITM1, SMARCA5, PIK3R1, FEV, MDM2, KDM1A, TNFRSF1B, AICDA, NR3C2, TCF20, RXFP2, ELK3, IFNAR1, SIN3A, GATA1, TNFRSF1A, BAG6, TREM2, CAV1, MED7, CNOT3, ALK, CFTR, TLR3, RNF111, CDX2, KLF10, HOXA9, KLF7, NFIX, CRP, SPHK2, PLAA, PTPRE, ILF3, BCL10, F2, RHO, HHEX, HOXA11, MED21, TRAF2, ARID3B, BLNK, MYC, COL1A2, KLF2, DIO3, SMAD3, RFXANK, SIDT2, EIF3I, IL17A, ACOD1, GAS2L3, STAU1, RHOJ, PLCG1, POLR3G, KAT2B, IRF9, KLF17, EGF, NKX2-3, ZNF224, SOX7, LIPE, RBCK1, WNK1, PRCP, HLTF, NR6A1, FOS, NLRP12, ABCB4, LY6K, HDAC5, ATG16L1, HDAC10, THY1, TNIP1, FOXL2, AKT1, RCOR2, HDAC2, DACH1, PSMB11, IL3, CSF3, PLEKHM1, IKBKB, E2F3, KRIT1, IRF2, ZMIZ1, ASH1L, ODC1, CEBPB, TPH1, TSHZ3, IFNA2, PROKR2, PRDM1, SRSF6, TGFB2, NR3C1, TNK1

Column: table_s3_ddad007.xlsx-Schwann_cells-Upstream_Regulator
Caption: to hand with suppression of cell proliferation orchestrated by transforming growth factor β1 (25) (**Supplementary Material, Table S3**)  Click here for additional data file
Genes (811): NUP107, GNAO1, AHR, SOX21, CHRM3, CLEC11A, MEF2C, MFGE8, PRKG2, MET, PPP1CA, ITGA5, CX3CL1, APP, SOSTDC1, GPNMB, HMGN1, TLE1, OXT, ZNF431, PTPN22, PDE1C, CDX2, IL11, JDP2, PDE4B, ARID1B, FN1, SERPINE1, PPP5C, NFYA, HNRNPD, NOS1, IRAK4, AREG, BORCS8-MEF2B, RCAN1, ELF4, PRL, MAPK3, NTF3, TERF2, MED14, HIF3A, ZBTB7A, MTTP, GALP, PRR7, SOX10, KISS1, TEAD2, MST1, FGF1, PTGFR, TRPV1, EPO, TNF, PPY, ACSL5, ATF6, NTS, PYGO1, ZMIZ2, GNAQ, RAD51AP1, CYBB, TEC, ARHGDIA, GAD1, S100A9, B4GALNT1, PTH, ELK1, ZNF426, BRD2, SERPINC1, NAB2, ZNF254, TRAF3IP2, RICTOR, MAPK1, ARF6, PTH1R, ATE1, HMOX1, LAMTOR3, ERBB3, SCN7A, NPR1, NOD1, CARTPT, IRS1, CAPN3, GRB10, TH, NFKB1, INSR, F2, COL18A1, RPS6KA3, SP3, PTPRR, CORT, SAV1, MAP2K2, TGFB2, ADRB1, IAPP, THPO, TACR1, TNFSF14, TIAM1, ARHGEF17, MIF, IFNG, ADAM17, HDAC4, F2RL1, TGFB3, NT5E, GPER1, RASSF8, IGFBP2, COX4I1, HDC, BTG1, S1PR2, GPHA2, MKX, PARK7, PARP1, SETD7, PPP1R1B, RING1, MRTFB, YAP1, PDGFA, BLNK, UTS2, AGTR1, P2RY1, PTX3, COL4A3, F2R, DAND5, RHOA, CREBBP, SLC22A5, ING1, TET1, SULF2, REL, ADORA2A, RRP1B, MDK, NR5A2, RTKN, HMGCR, RPS19, HMMR, DNMT1, IL11RA, TEAD3, E2F1, C1QL1, PRKAG3, PTEN, MYOG, HTT, CSF1R, CDK5, GHRH, STAT6, MST1R, RASGRF1, BLVRA, DLK1, ELK3, STC1, NLRP12, GCLM, MAPK9, PDPK1, HCRT, INHA, PTTG1, MICU1, ZNF202, SPP1, RAMP3, NTRK1, KCNIP3, FOSB, KDM4A, PRKCD, GRK2, ERBB2, TUG1, IL3, GHRHR, HGF, IL1B, NCOR2, ARHGEF11, SP2, PRKG1, ATF7, MRPS18B, RACK1, EGFR, VLDLR, CXCL10, GNB2, IL2RG, MVP, CSF2RA, PRKCE, CUL4B, EPHB1, CD160, GADD45G, ADCYAP1, FECH, HGS, RAB7A, GRIA2, IGF2, ZNF708, HTATIP2, ZNF100, GPS1, CXCL8, PNN, TLR3, KCTD10, TAF4B, TEX11, FGF14, ERBB4, RPE65, NFIX, AGTRAP, MAPK10, THBS4, PEA15, CSF2, EPGN, TCF7, SCN1B, ARHGEF28, SMAD3, RB1, FYN, DICER1, SOX17, DRD3, FOSL1, CSF3, CXCL5, HP, DDX5, DKC1, NREP, ZNF528, ATF1, ZNF467, CDK5R2, FADD, TFF3, DLG4, TBX3, TGFA, RBPJ, SRF, GCGR, IL2RB, ROCK1, GMNN, POLG, GRHL2, LOX, CD40, EIF2A, TNFRSF14, ARHGAP31, NPPB, CCN2, DACH1, GATA4, EIF3M, AFP, VAV2, SOX2, SLC1A2, CRY2, YBX3, GPR68, CAV1, APOA4, DMRT1, EDN1, IPMK, PLA2G5, KDM2B, EMD, ZNF91, RHOJ, RPS6KA5, OSTM1, CXCL12, TWIST2, ATP1A2, SETD2, EPOR, PRKAR2B, MRTFA, IGF2R, PLCG1, ALK, RASSF10, LAYN, ADRA1A, GPR17, LMNA, ILF2, XPA, FBXO8, CYP2C9, SFRP2, TOR2A, LDLR, GNRH2, MYB, APLP2, CTSG, CDC42, SYVN1, BAG1, PHF20L1, IL4, BMP10, OSM, BATF2, POU4F3, NPS, NUCB2, TCF7L2, PDE6B, RELA, DDR1, CYSLTR1, TICAM1, NPPA, ADORA1, MAP3K12, NCK1, SOCS1, SEMA3A, MPZ, KLHL21, VIM, RBX1, BMP4, SUCNR1, TAB1, NSD2, FBXO25, SART1, TIMP3, CCR4, HSF1, CCL5, ACP1, CAMK2A, CCK, RAC2, IGF1R, ACVR1C, MYOCD, GABRG2, IL16, MYZAP, HMGA1, TET3, GTF2I, CST3, TGFB1I1, JAK2, NCOA6, EDNRA, MAP2K5, MLXIPL, FBXW7, ARK2C, AATF, SHCBP1, AGRP, IL13, PIAS2, ADCYAP1R1, P2RY2, IL1A, KCNN4, SRGN, EMX2, FRAT1, AGTR2, FKBP10, MEF2A, MAPK8IP1, DNMT3B, NTF4, SP1, ELL, CSF1, PTK2B, COL2A1, GRAP, AIF1, SIX5, PRKCZ, DGCR8, FGFR4, AGT, TGFB1, PTGER1, ERG, PRKCB, TUNAR, LCK, INS, MAGED1, PLAT, GRP, WNT1, PDS5B, MAPK8IP2, UCN, CD44, HOXA9, RAB1B, RAF1, MTA2, FGF20, NRG1, ALOX15, MAPK7, KISS1R, ELK4, TEAD4, STAT1, CSNK2A1, PDGFB, GAL, IL15, NF1, ZFP36, BCL2, MAPT, HMGA2, RAP1GAP, FOS, EPAS1, LIN28B, FOXO3, GNA13, DRD2, CSF3R, FGFR3, PDGFRA, KNG1, MAP2K1, PDX1, HSPG2, CR1L, SUB1, CFLAR, FANK1, LARP1, SLC1A1, PPARGC1A, TBPL1, YY2, TMEM184A, PKP2, ST8SIA1, CSF2RB, CUL3, SMARCA4, RTN4, ESRP1, ADM2, MEMO1, ITGB6, MYC, SOX4, ADAR, CXCL3, ALDH1A2, UBE2V1, ZBTB17, DMD, ARAF, NFATC3, ADIPOQ, ETS2, CREB1, IRF2BP1, ITPR1, FGFR1, KLHL2, OMG, COCH, SPMAP1, CAMK4, KIFAP3, KCNJ2, IL10, TSC2, DBH, MEIS1, ITGAV, CSK, CTNNB1, MAP2K4, MTHFD2, FAS, IL2, EGF, HLX, LIF, DSP, NEUROG1, SOCS3, CCR1, DDX17, PMP22, PTAFR, F2RL3, MAPKAPK3, SMARCE1, F10, MEN1, SMAD7, GLP1R, TAX1BP3, THRA, RPS6KA4, TAF6, NR3C1, KLB, ALOX12, ASF1A, TMPO, KLF5, RARG, KDM4C, SALL4, MAP3K8, RND2, EWSR1, SCX, MYOD1, WNT3, CD40LG, CDH1, FASLG, MAPK13, MAP3K3, NPVF, GLI1, DUSP1, OPRK1, LLGL2, SH2B2, SH3BP2, HRAS, RET, BCL3, KIDINS220, MAPK14, ATM, MMP1, MAP3K5, MEF2D, FOXM1, AKAP13, CRY1, CD24, MBIP, FGF4, ADRB3, TNFSF11, FOXO1, EPCAM, PBX2, CDKN2A, RLN2, AXIN1, S100A6, IL2RA, RARB, RAC1, CD244, ARHGEF1, GAB2, EP300, TNFSF10, LEP, C9, CREM, RASA1, SOX5, OGA, PRRX1, SELE, DYNLL1, DUSP4, EOMES, TRH, ARHGEF25, TP63, YWHAB, ANGPT1, TNFRSF11A, NKX3-2, MAP3K1, PAX3, EDN3, GADD45A, ANGPT2, SRSF3, BDNF, TFRC, NGFR, PCDH11Y, VGF, LEO1, GNRH1, ARHGAP5, RNF7, HIF1A, SRC, FAM3B, ELAVL1, MYD88, ATF2, SEL1L, ACTN4, SOX3, TLR2, N4BP1, IGFBP4, JUN, PENK, DRD1, RPSA, SOX11, ANKS1A, CCL20, BPIFB1, CALCR, KMT5B, DLST, GRM5, ADRA1B, OXTR, G3BP1, HOXA5, FOXP3, F7, FOXD3, TEAD1, SORL1, PDIA3, DUSP5, CDK1, FGFR2, RNF187, ADRA1D, GAST, SMAD4, MYCN, SAFB, MAPK8IP3, SPTBN1, PRKCA, ZNF85, SMARCC1, PIGA, SS18, JAG1, S100B, SNAI1, CFL1, S1PR3, CTF1, ANO1, TP53, MYH9, KRAS, OGT, CD3E, FGF2, RAB11FIP3, MAPK11, AKIRIN2, NMB, PSMB11, POMC, H1-1, REN, EIF2AK3, ANXA2, APEX1, MBNL1, PTGS2, NKX2-3, STAT3, MPL, ZNF665, RANBP9, GH1, HTR7, EGR2, FGF19, SMURF2, MC4R, AQP1, FAAH, TCF7L1, INHBB, CX3CR1, FAT1, C5, KRIT1, BMPR1B, SMARCB1, MAPK8, CALCA, NFKBIA, CRBN, IL6, PDE3A, SSTR2, NRG2, STRAP, NFATC4, EIF4G2, GPHB5, HDAC1, TBX5, PROK2, PDCD4, BMX, ZNF429, NANOG, TXN, CMA1, NDRG1, BMP2, GDF2, GCLC, ZNF43, AGXT, S100A8, MAPK15, GTF2IRD1, CDK5R1, ADAM10, RARA, EIF2AK2, VAV1, PGR, DEF6, HIVEP2, MAPK12, SAFB2, VCAN, EXOSC10, GCNT1, EPHA2, AGR2, TRAF7, HDAC9, XDH, FBN1, SP100, AURKA, CNTF, RNF20, FTO, VCP, PTPN11, SEMA7A, CHRM1, UCN2, NGF, ITGB1, AVP, CCL3, ZYX, DAB2, OSMR, RAB5B, HOXA10, NPY1R, VANGL1, LIPE, TRPV4, IGF1

Column: table_s3_ddad007.xlsx-Melanocytes-Upstream_Regulator
Caption: to hand with suppression of cell proliferation orchestrated by transforming growth factor β1 (25) (**Supplementary Material, Table S3**)  Click here for additional data file
Genes (1223): ID4, EPHB1, C1QL1, S100A4, NME3, NCSTN, MYZAP, NKX3-1, RARB, GPR55, TEAD4, SYT7, GALP, STOX1, PRRX1, SMAD2, NDP, NUMBL, PNN, ITPR1, B4GALNT1, TNFAIP2, DGAT1, CYB561A3, USE1, POU4F3, CDK19, ACVR1, NDFIP2, RPS6KA3, WNT5A, SPRED2, HERPUD1, GNAO1, SREBF1, DSCAM, YWHAB, CELF1, ELAVL1, FGF2, LYN, AATF, OPRK1, HSP90B1, LMO2, SPI1, RPL22, TLE1, KIT, GNB3, EGFR, FGF19, DLX1, HDAC8, RADIL, OGA, MAPK8, MAN2C1, POMC, OXT, PRKAA1, RANBP9, ARID1A, RBM27, BRCA1, GCLC, ATF6B, LCK, ADCYAP1R1, GPS1, EZH2, HTT, ELK1, WWP2, RBM3, F7, ATP13A2, CLEC11A, BORCS8-MEF2B, RNF187, NCR2, DMPK, FBXO8, KRT5, LRRC32, PEA15, RASGRF1, BPIFA1, YAP1, PANX1, FOXO1, INHBA, NR3C1, TMPRSS6, GNAQ, GATA4, DAB2IP, ATF7, CYSLTR1, TLR9, PRKG2, RORA, TGFB2, HIF1A, KMT5B, JUN, MTF2, KCNJ2, ID2, CBFA2T3, TPPP2, BMP10, HPGDS, GIMAP1-GIMAP5, SP2, CSF1, IPMK, IRAK2, ARHGEF1, CUZD1, REL, SERPINE1, CHD5, AKAP13, PTPRJ, EDNRB, PYGO1, IL31, PNPLA8, MED14, DNAJC3, POLR2A, INSIG1, CERS5, TNRC6A, TGFB1, PIK3CA, TFAP2D, SDC4, KLF17, CST3, UBA1, A2M, HRAS, CHRM1, HGF, RAP1GAP, ALX3, IMPACT, INSR, PTPN11, ILF2, ACVRL1, RASSF1, ERFE, GIP, CTH, PMP22, TOR2A, CCR1, NRG1, HIPK2, FAAH, RING1, IGF1, CCL2, E2F1, NCEH1, RAB11FIP3, EOGT, DAP3, HMGA1, TRIM28, PPP5C, HNF1B, ZNF613, GFI1, MAPK10, IFNG, KISS1R, GIPR, EPAS1, NEDD4, MAPK9, EIF2B1, SPHK1, LASP1, HDAC5, SMARCA4, PBX2, PPP3CA, RAMP3, CLOCK, PIERCE1, MBNL1, PTEN, PPARGC1A, PEMT, KDM4B, RICTOR, PODXL, HSF4, EXOSC10, SEPTIN9, NELFA, PRKCA, TP63, NPC1, NGF, AKIRIN2, IL18, MYC, RBPJ, IFNA2, VCL, TYRO3, RARG, BMP4, BCL11A, CCND1, PAX4, MB, ALOX12, IL15, CXCL1, PCLAF, DGCR8, NTF4, RHOA, SERPINH1, IL2RB, ECM1, ADRA1A, TFAP4, SMAD3, IRF6, VLDLR, ESR2, IL9R, PDK1, FLT1, CTDSP1, MEF2C, GRK2, GATA3, ATP2A2, ZBTB17, TTN, IRF2BP1, CUL4B, DICER1, DNMT1, FAF1, FZD8, GATA1, ATF2, CX3CR1, OSM, PAGR1, PTH, BCL3, BHLHE40, OPRM1, TNRC6B, GNRH2, STAT6, HAVCR1, RNF7, OSTM1, STRA6, MXD3, EGR2, DUSP4, TOX, ERBB2, VDR, NCOR2, MAPK1, CD244, ANTXR2, GPR68, DAB2, SPP1, CXCR4, NR5A2, RAC2, RPS6KA5, OGT, PRMT1, TNFSF10, IL10RA, RRP1B, CXCL12, PLCD1, MAP3K12, NUCB2, HSPA5, OTX2, TLR2, CAMK2A, SERPINF1, ETS2, RAB7A, IL27, CCNT1, APAF1, VAV2, CNTF, PPARGC1B, CEBPD, PRKAG3, AP2B1, SMYD3, MMP9, TIMP3, STC1, EIF2AK2, F2RL3, MTOR, MLANA, BCL6, ETV1, PLCL1, NFIL3, TSC1, ADRB3, GCG, RPS5, TP73, MAP3K14, ELK4, XBP1, PTP4A2, CTNS, CTSG, POU2F1, MLXIPL, PON2, MYB, RAB5B, KDM1A, DUSP5, GNAS, PGK1, USP4, AGTR1, CGA, TNC, ELK3, UFL1, TNFRSF1B, TRIM14, CFL1, SEL1L, DDX5, P2RY1, MAPK7, ALKBH1, TH, CRBN, IL12B, GLP1R, S100A8, FN1, PPP1CA, EPOR, CD44, SIN3A, NFATC3, PHF8, CRH, GJD2, HP, NSD2, CERS6, IFI16, IL2RG, CDK9, OPN3, NFE2L2, IL4, BLACAT1, H1-2, FOXL2, CALCA, IL18R1, LYL1, MIF, TRPV1, MAP2K1, ATF3, CD40, PRKCD, PLK3, NOG, DEPTOR, CHRM3, F2, CDC42, PDIA6, RBFOX2, GAST, METTL3, BMX, DELE1, WNT3A, ITGB3, SOX10, MITF, ANXA2, TIAM2, SPTBN1, LRP1, TNF, IKBKG, LRPPRC, TFCP2L1, UACA, GLI2, TEX11, DDIT3, MYOD1, EIF4A3, CERS2, ERH, TGFBR3, GSK3B, ERBB4, MYOCD, CMKLR1, BMP15, HNRNPD, IFNGR1, ZNF382, PAX3, AREG, ERN2, PPM1B, INHBC, SMAD5, IL33, TXN, REG3A, RASSF10, TGFB1I1, RLIM, IL16, PRDM1, PDGFB, SPRY2, PTPRT, BRD2, DKC1, CCN5, CDK5R2, SETD2, TLR4, RARA, PLAUR, HGS, FADD, ZMPSTE24, PDE3B, ADAR, MYCN, MVP, NYX, NTF3, ARHGEF17, CYP2C9, HOXB4, CDK5RAP3, GAS2L3, SRSF3, STRAP, NCOA1, LRP6, EPO, G6PC3, SP1, CREB3, HIVEP2, OTULIN, PRNP, VGLL3, LDB1, TCF3, ACTA2, MTF1, ANGPTL2, OSMR, RUNX2, NPY1R, NCOA6, BUB1B, NMB, STAT5A, PDE6B, RGS2, CRY2, SOCS1, PRDM5, CNOT6L, NFATC2, FANK1, ID3, NFYA, MEF2A, CIC, TIAM1, SFRP2, ARHGEF28, TAF4, PPID, TFE3, FGF21, DNMT3B, NFASC, AURKA, PRCP, TSC2, RTKN, YARS2, CEBPG, APEX1, APOE, BAG1, BACE1, SCN7A, CSDE1, RCOR2, PRL, RND3, APP, HMOX1, PACS1, UBQLN1, CTDSPL2, RPS18, NTRK2, CAPN3, FGFR1, POU5F1, KIDINS220, TWSG1, RBP3, CCDC88B, CSF3R, S100B, MPL, IL31RA, NBEAL2, SERPINA1, PPP1R15B, PAPOLA, MAVS, QKI, SLK, RELA, MSTN, LONP1, UBE2V1, EP300, IL24, COL18A1, GNA15, SOX5, SAFB, NELFCD, ACVR2A, EIF3M, CSF1R, CHUK, CD160, HDC, CCNT2, DPY30, WFS1, CARTPT, TACR1, SAFB2, ATP2A1, MRAS, WIF1, TFEB, CBL, CALCR, IL3, SLC2A1, RCOR1, HDAC3, L3MBTL2, PSMB11, THPO, EWSR1, LAMP2, PENK, GHRHR, IGF1R, SEC23B, H1-1, SCAP, NDRG1, FASN, PRSS1, MFAP5, RB1, HDAC6, RCAN1, ACP1, SH2B2, KCNN4, GCLM, NFKBIA, MAPK8IP1, TRAF7, PTK2B, MYOZ2, CDX2, IGF2, ANKS1A, NSUN3, CDH1, PTX3, F10, BLVRA, RETN, PDPK1, IL1B, PTCD1, RPS15, RPS12, SDC1, ACVR1C, GAD1, TPI1, TCF7, IL6, VAV1, DLX5, ADCYAP1, NAMPT, PGR, MET, VCP, PTPN23, SENP7, CAMK4, TRIB3, SSTR2, CNGB3, MC4R, CUL7, CSF2RB, MAD2L1, EIF2S1, KLF2, DDX17, CLDN1, PIAS2, ITK, LIPE, IL6ST, EIF2AK1, MAP2K6, RHOC, LTBP4, GADD45G, LMNA, HSF1, GLIPR2, GRP, GCNT1, MAFA, SUZ12, CSNK2A1, ARHGEF11, H6PD, RPS19, AFP, HDAC1, ATM, CTNND1, CNBP, TRIM65, AGTRAP, ANKRD17, POU3F2, TGFBR2, RASA1, SLC12A6, THRA, ATXN2, ACVR1B, GFAP, N4BP1, PRKCB, BRD4, AHR, ITGA5, CSHL1, SLC1A1, NPY, SOD3, NOTCH1, RAD51AP1, EDNRA, CCAR1, CTF1, DNAJB6, SEPHS1, TCF4, NELFE, SLC37A4, CD28, EPCAM, PDLIM1, MST1R, LGALS3, ARAF, CLCA2, STAT1, CREB1, MAPK15, TAB1, HSPB8, LEP, EHD2, BLNK, TNFSF11, NR1I3, MICU1, RAC1, ADAM10, GH1, INS, IRS1, CSF2, BACH2, VHL, ANGPT2, TICAM1, DST, SGF29, FOXM1, S100A9, MEMO1, SBDS, IL11, ATP1A2, IL5, ARG1, HCRT, HTR7, ZEB2, MAGED1, LOXL2, DLG4, ATF6, CASQ1, CSF2RA, NDFIP1, TAX1BP3, ATF5, LEPR, SPMAP1, IL11RA, ERBB3, DUSP22, AGRP, FBXO25, PARK7, INHBE, SH3BP2, ITGB1, ST6GALNAC1, JAK2, BIRC5, CASR, F2R, PDGFRA, KRIT1, MAP2K4, IL22RA2, DLST, IL2, VEGFA, TFRC, RXRA, RPE65, XPA, SOD2, HJV, GPHB5, PAK2, ARNT, GPAT4, HMMR, BCL2L12, PTP4A1, TMEM184A, ZMIZ2, PELP1, EGF, LARP1, ANKRD1, TP53BP2, CD24, TGFA, KDM2B, FABP5, PRKACA, MAPK8IP3, MAP3K7, IRAK4, CEBPB, MAD2L2, DUOXA1, GLI3, MAP3K21, FOSL1, KLF4, LIF, ALOX15B, IDH1, NAB2, CEBPA, MYD88, CDKN2A, KLHL2, JMJD1C, KIFAP3, PAF1, LCN2, MBIP, YBX1, GMNN, CSK, TREM1, DUSP1, NEDD9, IKBKB, EGR3, FOXP3, SCUBE3, GPER1, TRHR, RASSF6, EIF4A1, SOAT1, IFNB1, HDAC10, SORL1, RIGI, HOXA9, KLHL21, BMP6, TRPV4, OVOL1, S1PR3, ATF4, CRYAB, DRD2, FBXW7, MTA2, MAPK14, UGDH, AKT2, RPS6KA4, EDEM1, MAP3K1, ATG16L1, NPAS4, SPTLC2, CTNNB1, UTS2, MTUS1, GPI, NPVF, TRH, SRF, PIK3R1, RPS11, SOX6, DEF6, MCAM, MGAT1, CYSLTR2, PKD1, SLC7A5, ARHGDIA, MAPKAPK2, PDCD10, GNA12, SIRT3, SOX2, KLF5, MAGI2, TBP, CHCHD2, NSD3, MYOC, PDE4B, ZDHHC2, ARK2C, RLN2, CSF3, PROK2, S1PR2, EIF2AK3, CRTC1, RAPSN, MXI1, ZNF652, EIF4EBP1, MPZ, SRY, CD40LG, MAP3K3, PTBP3, FGF14, GRB10, NFATC1, SNAI1, TLR3, DLG1, VIP, AKT1, MED1, RHO, DYNLL1, NRP1, SRSF2, JUNB, CDK2, TGFB3, FRAT1, PRKAA2, KRT19, CREM, VANGL1, IL1A, PROKR1, DDB1, ARID1B, NGFR, CDKN1A, ELF4, GNE, LAMC1, ZYX, NCK1, RAB11FIP1, SS18, SPARC, TERF2, KRAS, GTF2I, HES1, GCGR, TAF1, SERPINC1, SLC1A2, LEF1, DRD1, HSD17B3, BDNF, TBX2, NCK2, KAT2A, ILF3, SMAD1, ADIPOQ, YY1, YBX3, PIMREG, SECISBP2, BMPR2, CLDN7, VSX2, OTUD3, RETREG1, MAP2K5, ADRA1B, PTPRR, GABRG2, MMP1, CLCF1, ESR1, GNRH1, SP3, MAPK12, NR2C1, PRKCE, CHD4, ZNF467, NR3C2, PTGFR, NKX2-3, UFC1, IGF2BP1, SMARCA2, DBH, NCOR1, ATG7, GJA8, IL10, ENO1, PPP1R1B, STAT5B, GLI1, PLCL2, ARHGEF25, FOXO3, GAL, SFN, SNAI2, NLRP3, IL10RB, CYBB, ZGPAT, EIF2A, TEC, PPARG, EPGN, STK11, EIF4G2, GATA2, TBX5, CCL5, SMAD4, SCN1B, LAYN, ERN1, ETV6, MC1R, IL17A, PLN, PAX6, CAPN2, CRY1, ADRA1D, RAF1, BMP2, PTTG1, SLC25A27, BMI1, GPR17, DRD3, FYN, UCN2, SELENOS, WNT1, ATE1, FOXO4, ACLY, NFKB2, NANOG, EEF2K, PDE4D, PLAT, NUP107, RUNX1, FAS, MED16, MAPK3, SOX3, OMA1, NDRG2, SLC39A14, BMP7, PRKG1, IL2RA, OTX1, WWC1, ZNF426, MNT, THRB, GSTK1, DACH1, MAPK8IP2, RUVBL1, EMILIN1, BCL2, NIPBL, TP53, NPS, AFF1, CCR4, NLGN2, BTG1, NR1H3, AGT, IDO1, RPL5, SFTPA1, BATF2, GDF2, PDX1, ZFP36, MRPS18B, PSEN1, SIN3B, RPL9, MAX, GRM5, DLX6, SOCS3, STRN, EDN1, CREB3L4, MXD4, TFPI2, JAG1, MAPKAP1, YY2, IRF3, GUSB, ZNF217, EFEMP1, AP2A1, LIMA1, ATF1, MAPKAPK3, SIRT1, JDP2, PRR7, KISS1, ANXA7, PDE3A, DHPS, RPS4Y1, PHB2, GADD45GIP1, CREBBP, YTHDF2, PARP1, CAV1, WT1, OXTR, GDF9, EGR1, KLKB1, C5, VIPR2, SOX9, CBLB, FOXQ1, STAT3, MAOA, CRABP2, PTGER1, CBLC, TBPL1, FOS, PTGIS, HNF4A, SYVN1, CDC23, FOSB, BIN1, PRDM4, IL13, OSBPL8, FAT1, ASH2L, GPHA2, FEV, SRGN, ARHGAP31, PAK4, SRC, ARID4B, XDH, PML, OMG, SELE, VGF, MEF2D, CD36, MEOX2, FA2H, KLB, JAK1, AGR2, TCF7L1, SOX1, ACSL4, HFE, CDK6, TAF1C, NFKB1, HSPG2, SOD1, SND1, ZFHX3, ICAM1, IDH2, PROK1, RPTOR, TCF7L2, ELANE, NR4A1, CD3E, MKNK1, LDLR, GHRL, GRAP, APOA4, ELL, APC, PKNOX2, ARID4A, GPNMB, USP24, UBA5, TGFBR1, MAP3K8, FGF4, LPCAT1, THY1, PPY, NELFB

Column: table_s3_ddad007.xlsx-Pericytes-Upstream_Regulator
Caption: to hand with suppression of cell proliferation orchestrated by transforming growth factor β1 (25) (**Supplementary Material, Table S3**)  Click here for additional data file
Genes (1383): A4GALT, CALCR, GFI1, AGR2, NR5A2, PXDN, SMAD1, ARHGEF25, FOXO1, CSF1, CTDSPL2, INSR, EDNRA, PPY, IL31RA, TP53, TNFRSF1B, F2, C3, SOD1, MAPK13, GAB2, HAMP, GLS, ADGRE2, HSPG2, BTG1, RPSA, AXIN2, CD244, HAVCR1, BMPR2, PGF, CSHL1, ANXA1, LHX6, A2M, MAPK9, STAT3, CD44, PTEN, IL22RA2, IRF5, MFAP5, STIL, POU4F3, WNT4, MAP3K12, PRKCE, NPPB, MICU1, GCLM, GLI3, FABP5, ALKBH5, MED12, MNT, RPS6KA4, PLK2, MMP13, COL4A3, AIRE, COL4A1, AMBRA1, SEC23B, NGF, CSTB, SERPINB7, TREM1, ECD, PARM1, LEPR, GCNT1, INTS11, PPARGC1A, KITLG, THRAP3, TLR7, CCN6, MAPK10, CLDN7, GRAP, IKBIP, MAP3K7, CSF2RA, TYK2, RC3H1, SERPINE1, PAX3, CPB1, CDK5R2, SMAD3, IL5, CCR2, NFYC, DNASE2, TGFBR1, PPP2CA, ARHGAP31, GPER1, HMX2, ANGPT2, EPHA2, TXN, SAFB2, PPRC1, RET, FBXO25, NRG1, FZD8, IL4, SCD, IL20, PTGS2, STEAP3, FUT8, RNASEH2A, GDF11, FGFR1, APOE, FOXC1, MARK2, FSTL1, HNF1A, HSPB2, FGF21, PIK3CD, HOXA10, TAF4B, EPGN, CR1L, HDAC1, NTRK1, ENG, PIGA, ACKR3, HSP90AA1, CFL1, JADE2, TEAD2, HJV, INSIG1, MALSU1, OAS1, KLHL21, RRP1B, NEFL, RACK1, ARRB1, PGR, HOXC6, TEAD4, CRABP2, RNF7, LAYN, WNT1, ARHGEF17, S1PR4, BORCS8-MEF2B, NGFR, AREG, HEPH, HOXB4, PGD, PLAU, KCNIP2, EZH2, ATF7, CCND1, KLHL2, STOX1, OPN3, PRNP, HDAC2, ADRA1B, SDF4, APOM, SMARCA2, CYB561A3, RARRES2, AATF, USP18, TRH, FSHB, OLFM2, FLT3, ABCB4, HAND2, ATF6B, PRLR, IKZF3, VTN, RING1, SLC13A1, ERBB3, METTL3, SALL4, PCYT1A, CNOT6L, SERPIND1, KMT2C, TIMP3, AP2A1, BAG1, NSD2, GH1, SMARCB1, ELP1, GSTM5, KCNIP3, PRKAG3, HSP90B1, TAL1, COLGALT1, STAT2, WT1, RAB11FIP3, GNB1, TFAP2C, RAPSN, MYOD1, EIF2AK2, IRF1, XDH, HEXIM1, RBPJ, CREB3, MST1R, RIGI, H1-1, RPS19, STAG2, ERN2, CXCL5, COL18A1, SPTLC2, RPS6KA2, TEAD3, TMEM184A, ZXDC, LCK, MYCN, IRGM, MAPK8IP3, LGALS1, TEX11, BMP15, ZYX, ENTPD5, MMP14, RARG, MEF2A, KCTD10, MAPK8IP1, ID3, GPS1, RYK, HSPB8, ARHGAP5, MMP1, NKX1-2, CCL2, GPHA2, AEBP1, MUC1, OGA, ELK3, MAP2K6, IL15, BTG2, MARCHF5, LOXL1, TAF12, NGLY1, KISS1, RAMP3, MYO6, CP, FN1, FAAH, F7, ACKR1, CHRM1, LHX2, SOCS3, ID2, RANBP3L, MDK, STRAP, NTF3, ADORA3, DMPK, PDX1, IL27, IFIH1, YWHAB, ZBTB17, HRAS, CREM, ATP2B2, GATA1, PTX3, POMC, FBN1, NR2F1, IRF2, JUNB, BMP7, ATF6, MLX, CEBPZ, CSF3R, FGFR3, ERBB2, TF, PRKCD, DAP3, C5, MAFB, MAX, ZIC1, SEMA7A, BRD4, IRS1, RFXANK, SPATA2, BMP2, CHRM4, LAMA4, DSP, PKD1, NNMT, EGR1, GCG, PRKCZ, ITGAV, RBM5, N4BP1, AGXT, RARA, RLN2, NGEF, FKBP10, CEBPB, GSN, CYSLTR2, IKBKG, PLG, ELK1, RPS6, DDX25, MAP3K3, TARDBP, TOR2A, DRD1, MC4R, SPP1, SIX5, IL2RA, SLC6A4, NPLOC4, FYN, SAFB, BMPR1A, AKIRIN2, CRH, HCRT, ANGPT1, REN, FLVCR1, PSAT1, GNG2, PSEN1, EPO, SKIL, TWIST2, PRKAA1, SOAT1, HMOX1, CNR2, GNAQ, CCL5, LIPG, P2RY12, NR1H2, SRF, AZGP1, ZFP90, TLR2, NR3C2, SCX, TNFRSF8, ELAVL1, PSMC5, HNRNPH3, OGT, SS18, DYSF, HGS, CCK, KAT2B, EPAS1, SELPLG, LMO2, CLEC1B, SMAD7, UFL1, HTT, BAP1, SMAD4, SLC30A7, JMJD1C, HSD17B3, RETNLB, VIP, MAPK12, CALR, PTPN11, RHOJ, EBF1, IL6ST, LYN, KNG1, DYNLL1, NCEH1, SP110, KLF5, GIMAP1-GIMAP5, TFAP2A, HOXA5, APEX1, YAP1, PRDM1, TNFSF13B, ERG, TJP1, ZNF467, ITGA5, ASCL1, TBK1, VANGL1, FOXL2, NFKBIA, FBXO32, HOXA11, PDGFA, NDRG1, NCOA6, S100A8, CLPP, ATP1A2, LMNA, PPP1R1A, SLCO1C1, HEY2, DDR1, NR1H3, MITF, IL18, TFRC, CEBPA, MPZ, BACH2, UBA1, YBX1, HOXA9, TCF3, BTK, IRF8, HSPA5, FOXA1, HSPB6, DNAJA4, ADAM19, AIF1, RNF187, SIN3A, DUSP1, USP4, EDN1, PTH, IL1RN, ARRB2, PDGFB, STS, PTCH2, CD14, SOCS1, MST1, TSHZ3, KLB, SERPINA1, GAST, DGCR8, MACROH2A1, ARHGEF11, DST, USE1, CTCF, RUVBL1, EPHX2, GLI1, NLRC5, PLA2G5, HTR4, SPMAP1, FXYD5, MYO1C, TFAP4, SPDEF, CHUK, MAOA, STAT5B, EFEMP2, INHBE, TGFBR2, MKX, HSPBP1, EDAR, ESR1, PALS1, CSF3, STAMBPL1, PRDM5, FICD, ALB, CDK6, COL2A1, FAS, PMP22, LETMD1, NPS, ATF1, CD38, CASR, IL2, AMH, RNASEH2B, RFXAP, TGFB3, ARID1A, NR0B2, HMGN1, FGF19, FANCC, MAPK8IP2, ARID1B, PLP1, IRF7, CDK19, KDM2B, THRB, NPM1, STK11, IFNGR2, PIAS1, PACS2, GRIN3A, RAF1, CCN3, CREBBP, EN1, MLXIPL, PARP9, RXRA, SH2B2, EGR3, HIF1A, CX3CL1, COL1A1, HSPB3, TH, ZBTB20, ATG5, HNF1B, VAMP3, RAB1B, SPIB, CNOT6, APAF1, NR1H4, FOXP3, DNM1L, GRN, TFPI2, FBLN2, MAP3K1, IL17A, GNA15, ALDH2, MAP3K8, SREBF1, TMPO, IFNAR1, STX2, PSMB11, MAGED1, REL, TWNK, CNGB3, GCLC, BDNF, EGF, EPRS1, RCOR1, GAS2L3, HNRNPU, CYBB, SUMO3, CMA1, LIPE, AHSG, UTS2, AFM, GDF2, RGS2, MBTD1, EDN3, PTK2, DMD, CHI3L1, CDHR1, CRADD, IRS2, FBXO8, CHRM2, ARHGAP21, FCGR2B, GRK2, POLG2, DRD3, EIF3M, CTF1, GLDN, COL6A3, ITGB3, TCF7L1, DACT1, MAVS, BCL3, NR4A2, SF1, ARNT, COLQ, NUPR1, F3, CREBZF, TAC1, LYL1, KRAS, GPR17, PTP4A1, CD36, ADCYAP1R1, ING1, RORA, IL7, ALOX15, ANGPTL7, MED13, MAP2K3, SLC1A2, TET2, MYB, SAMSN1, DOCK8, SGPP2, ABRAXAS2, ABCA1, DRD2, MEOX2, PRKG1, SASH1, BRCA1, IL33, RHO, GREB1, EPHB1, IKZF1, LPXN, RELA, SETD2, MAPK14, SBDS, ADIPOQ, NFE2L2, ATM, ZFP36, BRD2, SLC22A5, EMD, TIAM1, ETV7, SFN, RAC1, NOCT, LTBP4, SLC30A5, PRKCB, DIO2, NRXN1, NRAS, LEP, BATF2, IL10RA, IL11, MAPK8, TLR9, WBP2, MRTFA, UBE2K, INS, SND1, LOX, CXCL8, POU2F1, KDM3A, CTSG, GFRA1, IGSF11, LRPPRC, SP1, ATF2, JAM2, SUCO, GAPDH, HEY1, COL10A1, EIF2AK3, GHRL, F10, AFP, IRAK4, THRA, CD24, SPRR3, CHD4, CETP, GSK3B, HAVCR2, DGKH, TRHR, TERT, CXCL12, OMG, CCN2, IPMK, MAP2K5, C3AR1, MAPK7, ILF3, NEUROG2, NR4A1, ZNF202, HP1BP3, CSF2, NPPA, BLNK, IRF4, PPARG, DNASE1, ARHGEF28, SNAI1, MYBL2, GTF2H4, USP48, PIK3R1, MYL2, IL31, C9, GPR15LG, TGFB1, NRCAM, LCAT, GNRH2, ADRB3, MEIS2, PSMD4, ZIC5, IL13, BHLHE40, NFASC, PIAS2, ALYREF, GATA4, MAPKAPK2, CPXM1, BCL6, ERBB4, STAT6, USP6, ERH, TBPL1, PAPPA, ETS1, VHL, SMARCD3, FOXM1, COL5A1, PRKDC, HSF2, FBXW7, SUMO2, JAG1, ELL, PPIF, PLCG1, IGK, CCL3, PRKAR2B, TP73, ACTN4, MAPK15, NOS3, VDR, ETS2, GBP5, EIF4G2, TCF4, AKAP13, OTULIN, DIO3, ATG4B, SP4, LGALS3, MEF2D, BMPER, CDK2AP1, HBEGF, MBD3, TMPRSS6, CALCA, KIDINS220, EPOR, TBP, MEF2C, NPR1, THPO, EIF4EBP2, MVP, FGF10, CLDN6, GPR68, KDELR1, NR4A3, SYT11, PDIA6, LETM1, PTAFR, TRPM3, TNFAIP2, FTO, HDAC10, HOXA4, UPF2, S100B, IL6, MAPK1, SLC15A4, AXIN1, IGF2BP1, SLC39A13, DLL4, ANTXR1, EXOSC10, CHRM3, TFF2, ELK4, GNLY, RNF20, TET1, TRADD, ANKS1A, PLAUR, DDIT3, NR1I3, ZIC3, CSF2RB, NFKBIE, GNA14, MANF, G6PC1, NOTCH3, NUCB2, SCIN, PPARD, ATG7, EGR2, MLXIP, FANK1, PYGO1, HFE, S100A9, ITGB6, IL22, MEMO1, RAG2, ROCK1, WNT3A, TWIST1, DPY30, CD40LG, MEN1, GPHB5, APP, OSM, KLF4, IGF2, FOXA2, PHF6, MAP2K7, FZD6, GABRG2, S1PR2, BMP10, HSF1, ZKSCAN3, SATB1, HDAC4, BMP4, NFATC4, GNA13, PRKAA2, UTP3, MYOCD, RBCK1, CHIA, MTOR, PROCR, PLK4, SFTPA1, IL2RB, DUSP5, GLIS1, CRBN, CDK2, TLE1, POLRMT, FEV, TSC22D3, SLC37A4, IFNLR1, RB1, ITGB1, DNMT3B, ARTN, HIVEP3, ZMIZ2, CREB3L1, TSC2, SRCAP, S1PR3, REG3A, IRF2BP1, MYOC, RHOA, TAB1, RAB5B, LDLR, TIFA, IL1B, PARP1, WNT5A, KIFAP3, MRGPRX1, LDB1, COL6A2, SSRP1, CCR5, ELF4, RETN, MAP2K1, GLI2, GRM5, FUS, DLST, STXBP3, THBS4, EP300, PDGFRA, IHH, POU5F1, PROK2, AHNAK, CITED2, F2RL3, NFATC2, KCTD11, SOX1, ZEB1, IFT88, RPS6KA5, CDKN2A, PLCG2, STING1, GNB2, BRAF, VGLL3, PAK2, IL11RA, EIF2A, IL1A, AGT, KIT, HNF4A, GMNN, ZBTB7B, TGM2, CD28, MYD88, SH3TC2, RYBP, SIRT6, EOMES, MET, IL1R1, HIVEP2, SRI, NFYA, PDE1C, AHR, IFNB1, JAK1, SOX9, IFNGR1, NFKB2, CAMK4, NR1D1, ATP2A1, SAV1, TBX1, RPE65, GZMA, UBE2V1, GHR, IKZF2, PYCR2, LIF, SIN3B, HSPD1, DNMT3A, TAX1BP3, CNTF, F2RL1, F2R, PTPRR, HPGD, NR3C1, LRP1, SOX10, SPI1, ACVR1C, TAF6, TP63, PEMT, ESR2, EDEM1, ELANE, YWHAZ, NLRP12, DSCAM, KCNK2, ATF4, SCN1B, TGFB1I1, TGFB2, SQSTM1, CHCHD2, GREM1, ACSL6, SP100, NCOA2, TRAM2, CDKN1B, SPHK1, GPAT4, PDE3A, FGF1, EIF2B5, ZNF768, ISG15, NUS1, NELFB, PITX2, ADAM12, MECP2, HMGA1, IGBP1, JUN, CASQ1, FGF14, PRL, AR, VEGFA, TREX1, PNPLA8, CD160, AKT1, PLAT, NRG2, PFN2, SLC1A1, EGFR, TNC, PTPN22, ADCYAP1, TFAP2D, PPARA, FASLG, IFNL1, HAO1, PRKN, AGTR2, FGF9, NOTCH4, TRPV4, THBS1, FOXP1, KLF2, RBFOX1, TNF, INHA, UTRN, IFNG, TRAF3IP2, SCN7A, CLEC12A, CELA1, CD200R1, MAPK3, KMT5B, ADRA1A, IGF1, CAV1, SRC, PTH1R, VAV1, APC, PCDH11Y, MAPT, RAB7A, JAG2, EYA2, KDM1A, CERS5, RRM2, STK40, SOX11, IKBKB, MAML1, AVP, NCOR1, SGF29, TASL, ATF5, GIP, ZMPSTE24, NACA, ACVR1, RUNX1, ADM2, MFGE8, ACP1, KMT2A, WFS1, DNMT1, IL6R, POLG, DICER1, ALKBH7, PKNOX2, RANBP9, BMP6, CTBP1, SPTBN1, GNRH1, CCN1, HEMK2, PBX2, SOX3, UBA5, MIF, MTTP, RFX5, TGS1, TLR4, PF4, NFAT5, UBB, IGFBP5, MRTFB, CLEC14A, PBX1, HIC1, PSMC4, RORC, CXCR4, TOX, ARK2C, C1QL1, CGA, PENK, SUPT16H, FADD, HGF, NOTCH1, BMX, FOXO3, LRP6, PRR7, RASSF1, KLF6, PDLIM2, CDK5RAP3, CREB1, STAT1, PAF1, NCOA1, TPH1, UFD1, METTL14, ASH2L, CYP2C9, NFKB1, OPRK1, PSMD6, NEUROG3, LRP4, DACH1, TAPBP, CLU, MYC, CSF1R, EPCAM, HMGB1, IDH2, NCK1, RAC2, SFTPA2, NFATC3, TXNIP, MAT2A, ZNF426, SYK, SMARCA4, BMPR1B, RARB, KCNK9, LAMP2, ZBTB10, H6PD, SHARPIN, TICAM1, NBR1, CASP7, SNCA, ADRA1D, VCP, FGFR2, FOSL1, AGER, ETV5, SHH, NR2F2, TIGAR, HLX, IL3, INHBC, PTPRT, CIITA, ZC3H12A, HNRNPA2B1, EGR4, FOXO4, ASAH1, ZFHX3, NOTCH2, TGFA, PDGFRB, C5AR1, HBB, NMB, ADAP1, CTNNB1, RPTOR, GDF9, VCAN, FOXQ1, CLOCK, NTRK2, PTPRJ, IRF3, NPVF, ABI1, FRAT1, MAPKAPK3, E2F1, PDPK1, IL10, IRF9, CD40, PTGER4, DGKA, NANOG, YY1, HDAC6, RICTOR, ATF3, ACVRL1, GRP, AGTR1, GTF2I, GFRA2, IL2RG, IGF1R, PRKCA, TNFSF11, NT5E, BGN, CLEC11A, TLR3, GJA1, BIRC5, ADRB1, TBX5, NKX2-3, ALDH1A2, RND2, ATP7A, PTK2B, ACADS, POU2AF1, FGF2, ADORA2A, SMAD5, STAT5A, TCF7L2, SUCNR1, FOSB, RNF138, UFC1, RFX1, SOX2, CD72, NEUROG1, IDH1, OSMR, ZNF24, CCKAR, EBI3, CDC42, DCAF1, OSBPL8, KCNJ2, PSMA2, IFNA2, RUNX2, IL21, HMG20A, FLI1, FOS, UCN2, PRKACA, TAF9, LARP1, KISS1R, CDH1, ERN1, SIRT3, NOS1, CDK9, IGFBP2, JAK2, FRS3, OTX2, NFATC1, ELOVL2, GDF5, MKNK1, AP2B1, SP3, KAT2A, GAD1
